Paper: PMC5764485
Gene lists read by software from the paper's tables and supplementary files (Rummagene). Names were converted to human gene symbols, whatever the organism studied; row order is not kept.

Column: pone.0191244.s005.xlsx-Upregulated_Genes_2_fold-Gene_SYMBOLS
Caption: or metastatic ONB, profiled at Caris CLIA-certified laboratory in the period 2012–2017 (Table 1, S1–**S3**)  Microarray data.(XLSX)  Click here for additional data file
Genes (136): PAPSS1, DISC1, SCG5, PLPPR2, QSOX2, RAB37, ESM1, NPM3, ARFGAP1, NRXN2, VWCE, TFDP1, EGLN2, ZNF26, TCEAL9, SUMO2, YTHDC2, UBE2A, HSPA1B, SNAI2, ZMYND19, ZBTB46, RBM4B, ZNF423, CPT1B, POLR2I, PICK1, RBMX, TP53INP1, ATP1B1, PHF2, MARVELD2, TACC3, H2BC5, CPLX1, WHR1, BEX3, CYTH2, SMARCB1, TOP1MT, FGFR3, SCG2, GK5, MATK, SPRY4, HDDC3, TIMELESS, CCDC28B, RALGDS, DENND4B, TUBB3, CTSZ, INTS5, STAB1, ARID4B, ARF5, PPP1R10, MED31, DIAPH1, HUWE1, HNRNPH2, SPOCK2, SEC11C, ZHX1, TRIM33, ZNF212, SGK1, CAMK2N1, CALB2, ELP5, RBFOX2, PEX6, APOE, HES6, BCOR, SMCO4, SEC14L1, CDS1, SOCS1, CD320, FOSB, ADGRL1, SDSL, STEAP3, HSPH1, UCHL1, CBR4, UBASH3B, FBXO11, SNAP25, SLC20A1, FOS, TSPAN18, MYO7A, EFNB3, PDCD6, COPB2, STC2, PKM, GRAMD4, FCN3, EZH2, RCC2, SCAF1, SPPL2B, PGS1, SRSF9, G6PC3, NGB, RAB25, NDUFA12, RDH13, ZNF385A, ATG9A, SMC1A, PRR14L, RBM39, PPP2R5B, DDX17, COMMD4, HSP90AA1, SMOX, CD24, AHDC1, TENM4, DYRK1A, THOP1, LDLRAP1, EEF1G, IGFBP2, NUDT14, AGRN, GALNT16, SEL1L3, KLC1, FXR2

Column: pone.0191244.s005.xlsx-Down_Regulated_Genes_2fold-Gene_SYMBOLS
Caption: or metastatic ONB, profiled at Caris CLIA-certified laboratory in the period 2012–2017 (Table 1, S1–**S3**)  Microarray data.(XLSX)  Click here for additional data file
Genes (174): EEF2K, CAVIN2, SYNM, TPM1, FBLN2, KANK4, MECR, FHL1, HSPB6, FABP3, DHX58, CKMT2, PACRGL, HINT3, MXRA7, NUDT16, TIMP2, STOM, RPGR, MEOX2, PDK3, SYNC, DNAJB6, CAP2, GCK, FBXL2, SMAD6, ANTXR2, NSD3, FAM20B, FAXDC2, FHL5, KCNK12, ABCA8, TMEM185A, UBE2B, SLC19A3, CLN3, FILIP1, RABGEF1, CALCOCO2, HNMT, CNKSR3, MYOM1, HSPB2, FZD2, PGM5, LDAF1, STAU2, IQCE, DUSP12, CFAP69, HSPB8, ALDH1B1, KCTD9, BLTP3B, SOX13, CAPN2, CNP, CRYAB, TRDMT1, AIF1L, FXYD1, S100A6, KDM3A, LURAP1, CREB5, LMO7, HYAL1, ANG, ZBTB2, TMEM47, DOCK11, SOX8, EID1, FOXD4, C1orf21, DMPK, NGEF, SBSPON, RELN, GLI1, CTF1, ICE2, CCDC171, RSU1, TRIM36, HRCT1, CIDEA, SHMT1, FAM178B, GSTM5, PDE1B, MYH11, UBE4B, ANXA11, LMOD1, C1orf159, TRIM7, ANAPC16, CDO1, FBXO22, CA3, ITGA8, SYNE3, TRMO, CAB39L, GHR, SORT1, RYR3, SORCS1, FLYWCH1, CXorf38, NEK3, NR1D1, DNAJB12, GAS2L3, THOC5, ORC2, KCNMB4, ZBTB25, SPTBN1, AGBL5, MROH7, MFAP5, KCNAB1, ULK4, PTGIS, CSRP2, ADSS1, CAV2, DSTN, PKD2, SPART, C12orf43, SERBP1, FRK, BEND7, SLMAP, PPIE, ZSCAN32, COX7A1, DKK3, PRPH, PLA2G2A, IMMP2L, MAOA, SH3BGRL2, AOC3, IL15, SH3BGRL, WWP2, SLC6A16, H2AJ, KCTD10, CRTAP, AMY2B, EIF3C, GNRH1, VPS26A, FLNC, AHNAK2, EHD2, WTIP, MTMR11, AHNAK, DCUN1D4, DTNA, SEC62, PRKAA1, GAS7, PRKD1, PROSER2, HOGA1

Column: pone.0191244.s002.docx-0-Gene
Caption: for gene fusions using Archer FusionPlex Solid Tumor Kit with Illumina MiSeq (Table 1, **S2 Table**)  Gene fusions tested in six olfactory neuroblastoma samples using Archer FusionPlex Solid Tumor Kit with Illumina MiSeq.(DOCX)  Click here for additional data file
Genes (53): MET, MUSK, TFE3, PKN1, FGFR1, NUTM1, NUMBL, EWSR1, MAML2, RSPO3, NTRK1, TERT, ROS1, TMPRSS2, MAST2, NOTCH2, RAF1, INSR, FGFR3, BRD3, NTRK3, RELA, PDGFRA, AKT3, PDGFRB, ETV4, ESR1, PRKCA, BRAF, FGFR2, MYB, MAST1, PPARG, TFEB, ETV6, NTRK2, PRKCB, ALK, MSMB, ERG, NRG1, RET, THADA, ETV1, ARHGAP26, ETV5, FGR, BRD4, EGFR, PIK3CA, NOTCH1, AXL, RSPO2
